Paper: PMC10905806
Source: Rummagene, which extracts columns of genes from supplementary tables. Genes are given as human symbols even where the study used another organism, and not in the table's order.

Column: 12886_2024_3331_MOESM1_ESM.docx-1-Unnamed_0
Genes (6): C6 C4A C3 C2 C7 C5
